Paper: PMC10897179 (part 1 of 2)
Gene lists read by software from the paper's tables and supplementary files (Rummagene). Names were converted to human gene symbols, whatever the organism studied; row order is not kept.

Column: 44319_2023_24_MOESM2_ESM.xlsx-D15_-_Node_1-TF; 44319_2023_24_MOESM2_ESM.xlsx-D15_-_Node_2-TF; 44319_2023_24_MOESM2_ESM.xlsx-D15_-_Node_3-TF; 44319_2023_24_MOESM2_ESM.xlsx-D15_-_Node_4-TF; 44319_2023_24_MOESM2_ESM.xlsx-D30_-_Node_5-TF; and 15 more
Genes (278): AR, ASCL1, ATF4, ATF7, BACH2, BATF3, BCL6B, BHLHE22, BHLHE40, BHLHE41, CEBPA, CEBPB, CEBPD, CEBPG, CENPB, CLOCK, CREB1, CREB3, CREB3L1, CTCF, CTCFL, CUX1, CUX2, DBP, E2F1, E2F2, E2F3, E2F4, E2F6, E2F7, E2F8, EBF1, EGR1, EGR2, EGR3, ELF1, ELF4, ELK1, ELK3, ELK4, EN1, ERF, ESRRA, ESRRB, ETS1, ETV1, ETV2, ETV3, ETV4, ETV5, ETV6, EVX1, EVX2, FEV, FIGLA, FOS, FOSL1, FOSL2, FOXB1, FOXC1, FOXD1, FOXK1, FOXK2, FOXO3, FOXO4, FOXO6, FOXP1, FOXP2, FOXP3, GABPA, GATA2, GATA3, GATA5, GBX1, GBX2, GLI2, GLIS1, GLIS2, GLIS3, GMEB2, GRHL1, GSX1, GSX2, HES5, HES7, HESX1, HEY1, HEY2, HIC2, HIF1A, HINFP, HLF, HMBOX1, HNF4G, HOXA10, HOXA2, HOXA5, HOXB2, HOXB3, HOXC10, HSF1, HSF2, HSF4, ID4, INSM1, IRF1, IRF2, IRF3, IRF5, IRF7, IRF8, JDP2, JUN, JUNB, JUND, KLF13, KLF16, KLF4, KLF5, KLF9, LBX1, LEF1, LHX2, LMX1A, LMX1B, MAFF, MAFG, MAFK, MAX, MEF2A, MEF2C, MEF2D, MEIS1, MEIS2, MEIS3, MEOX1, MGA, MIXL1, MLX, MLXIPL, MNT, MSX1, MSX2, MTF1, MXI1, MYB, MYBL1, MYBL2, MYC, MYCN, MZF1, NEUROD1, NEUROD2, NEUROG2, NFATC3, NFE2L2, NFIA, NFIC, NFIL3, NFIX, NFKB1, NFKB2, NFYA, NFYB, NHLH1, NKX6-1, NKX6-2, NR1H4, NR2C2, NR2F1, NR2F2, NR3C1, NR3C2, NR4A1, NR4A2, NRF1, ONECUT1, ONECUT2, ONECUT3, PAX3, PAX4, PAX5, PAX7, PBX1, PBX2, PBX3, PHOX2A, PKNOX1, PKNOX2, PLAG1, PPARG, PRDM1, PROX1, PRRX1, RARA, RBPJ, REL, RELA, RELB, REST, RFX2, RFX3, RFX4, RFX5, RHOXF1, RORA, RORB, RREB1, RXRB, RXRG, SCRT1, SCRT2, SIX2, SMAD3, SNAI2, SOX13, SOX15, SOX21, SOX4, SOX8, SOX9, SP1, SP2, SP3, SP4, SP8, SREBF1, SREBF2, SRF, STAT1, STAT3, TBX1, TBX19, TCF3, TCF4, TCF7L1, TCF7L2, TEAD1, TEAD2, TEAD3, TEAD4, TEF, TFAP2A, TFAP2B, TFAP4, TFCP2, TFDP1, TFE3, TFEB, TGIF1, TGIF2, THAP1, TP53, TWIST1, UNCX, USF1, USF2, VAX2, VSX1, VSX2, XBP1, YY1, YY2, ZBTB18, ZBTB33, ZBTB7A, ZBTB7B, ZBTB7C, ZEB1, ZIC1, ZIC3, ZIC4, ZNF143, ZNF24, ZNF263, ZNF282, ZNF384, ZNF740

Column: 44319_2023_24_MOESM3_ESM.xlsx-TFs_controlled_SEs_day30-gene_name
Genes (34): BCLAF1, CREB3L4, CSRNP3, DEAF1, ESR2, FOS, HDGF, HOXB3, HSF4, JARID2, KLF7, LBX1, LDB1, MLX, MNT, NAT14, NR2F1, NR6A1, PCBP1, POU3F3, RARA, RELA, RXRA, SOX11, SP3, TCF12, THAP11, TP53, USF1, ZFHX3, ZFHX4, ZNF219, ZNF628, ZNF692

Column: 44319_2023_24_MOESM3_ESM.xlsx-TFs_controlled_SEs_day50-gene_name
Genes (37): CREB3L4, CSRNP3, DEAF1, E4F1, EBF3, FOS, HDGF, HOXB2, HOXB3, JUND, KLF7, LBX1, MEIS1, MEIS2, MNT, MYEF2, MYT1L, NFIB, NHLH1, NR2F1, NR2F2, PCBP1, POU3F2, POU3F3, RARA, RFX2, RXRA, SOX11, SOX4, SP3, TCF12, TCF4, TP53, USF1, ZFHX4, ZNF219, ZNF692

Column: 44319_2023_24_MOESM3_ESM.xlsx-Merge_TFs_controlled_SEs-gene_name
Genes (49): BCLAF1, CREB3L4, CSRNP3, DEAF1, E4F1, EBF3, ESR2, FOS, HDGF, HOXB2, HOXB3, HSF4, JARID2, JUND, KLF7, LBX1, LDB1, MEIS1, MEIS2, MLX, MNT, MYEF2, MYT1L, NAT14, NFIB, NHLH1, NR2F1, NR2F2, NR6A1, PCBP1, POU3F2, POU3F3, RARA, RELA, RFX2, RXRA, SOX11, SOX4, SP3, TCF12, TCF4, THAP11, TP53, USF1, ZFHX3, ZFHX4, ZNF219, ZNF628, ZNF692

Column: 44319_2023_24_MOESM3_ESM.xlsx-Top20_TFs_EPIC-DREM-TF
Genes (185): AR, ASCL1, BHLHE22, BHLHE40, BHLHE41, CEBPG, CENPB, CREB1, CREB3, CREB3L1, CTCF, CTCFL, CUX2, DBP, E2F1, E2F3, E2F4, E2F6, EGR1, EGR2, EGR3, ELF1, ELF4, ELK1, ELK3, ELK4, EN1, ERF, ESRRA, ESRRB, ETS1, ETV1, ETV2, ETV3, ETV4, ETV5, ETV6, FEV, FIGLA, FOS, FOSL1, FOSL2, FOXC1, FOXK2, FOXP3, GABPA, GATA2, GATA3, GATA5, GBX1, GBX2, GLI2, GLIS1, GLIS2, GLIS3, GMEB2, GSX1, HES7, HESX1, HEY1, HEY2, HIC2, HIF1A, HINFP, HMBOX1, HNF4G, HOXA10, HOXB2, HOXB3, HOXC10, HSF1, HSF2, HSF4, INSM1, IRF1, IRF2, IRF3, IRF5, IRF7, JUNB, JUND, KLF16, KLF4, KLF5, LBX1, LEF1, LHX2, LMX1A, LMX1B, MAFG, MAX, MEF2C, MEF2D, MEIS1, MEIS2, MEOX1, MIXL1, MSX1, MSX2, MYBL2, MZF1, NEUROG2, NFATC3, NFIA, NFKB1, NFKB2, NFYA, NFYB, NHLH1, NKX6-1, NKX6-2, NR1H4, NR2F1, NR2F2, NR3C1, NR3C2, NR4A2, NRF1, ONECUT3, PAX3, PAX4, PAX5, PAX7, PBX1, PHOX2A, PKNOX1, PKNOX2, PLAG1, PPARG, PRRX1, RARA, REST, RFX2, RFX3, RHOXF1, RORA, RREB1, RXRB, RXRG, SCRT1, SIX2, SMAD3, SOX21, SOX4, SOX8, SOX9, SP1, SP2, SP3, SP8, SRF, STAT3, TBX19, TCF4, TCF7L1, TEAD1, TEAD2, TEAD3, TEAD4, TEF, TFAP2A, TFAP2B, TFAP4, TFDP1, TGIF1, TGIF2, THAP1, TP53, UNCX, VAX2, VSX1, YY2, ZBTB18, ZBTB33, ZBTB7A, ZBTB7B, ZEB1, ZIC1, ZIC3, ZIC4, ZNF143, ZNF24, ZNF263, ZNF384, ZNF740

Column: 44319_2023_24_MOESM3_ESM.xlsx-TFs_SEs_overlap_EPIC-DREM-17_common_elements_in_EPIC-DREM_Top20_TFs_and_TF_associated_to_SE
Genes (17): FOS, HOXB2, HOXB3, HSF4, JUND, LBX1, MEIS1, MEIS2, NHLH1, NR2F1, NR2F2, RARA, RFX2, SOX4, SP3, TCF4, TP53

Column: 44319_2023_24_MOESM4_ESM.xlsx-DEG-GeneID
Genes (1584): AAGAB, ABCC8, ABCD2, ABCG2, ABCG4, ABHD2, ABTB1, ACACA, ACADS, ACAT2, ACBD7, ACKR3, ACO2, ACP2, ACSL1, ACSS3, ACTC1, ACTG2, ACTN1, ACTR3, ACVR1, ADA2, ADAM12, ADAM19, ADAMTS14, ADAMTS16, ADAMTS19, ADAMTSL1, ADCY2, ADCYAP1, ADCYAP1R1, ADGRB1, ADGRB2, ADGRG1, ADI1, ADK, ADM5, AEBP1, AGA, AGBL1, AGPAT1, AGPAT2, AGPAT4, AGPAT5, AIDA, AIFM2, AIM2, AK9, AKAP11, AKNAD1, AKR1B1, ALCAM, ALDH18A1, ALDH1L2, ALDOA, ALG10B, ALG14, ALKAL2, ALKBH8, AMER2, AMFR, AMN, AMOTL2, AMPD2, AMPH, AMZ2, ANAPC13, ANK2, ANKFY1, ANKRA2, ANKRD13C, ANKRD33B, ANKRD52, ANKRD63, ANO10, ANP32A, ANXA11, ANXA6, AP5B1, APBB2, APC, APCDD1, APLF, APMAP, APOLD1, APOOL, APRT, ARB2A, ARC, ARHGAP1, ARHGAP11A, ARHGEF39, ARHGEF40, ARL1, ARL2BP, ARL6IP5, ARL6IP6, ARL8A, ARMC6, ARMCX2, ARSD, ASB13, ASB2, ASH2L, ASIC1, ASMTL, ASNSD1, ASPM, ASXL3, ATE1, ATF4, ATF5, ATG4A, ATL3, ATOH8, ATOSA, ATOSB, ATP1B2, ATP5F1D, ATP5MG, ATP5PD, ATP6V0D1, ATP6V0E2, ATP6V1E1, ATP6V1E2, ATP7A, ATXN10, AVEN, B3GALNT1, B3GALT2, B3GALT4, B3GLCT, B4GALT2, B4GALT4, BACE2, BAG1, BAHD1, BAIAP3, BASP1, BBC3, BBS4, BCL2L13, BCL3, BCL9, BEGAIN, BEND4, BID, BIRC5, BIRC7, BLCAP, BLOC1S2, BMAL2, BMP7, BORCS7, BRIX1, BTBD2, BTBD3, BTBD6, BTF3, BZW1, C11orf71, C16orf82, C18orf21, C1QL1, C1QL2, C1QL4, C1orf115, C2CD2, C2orf69, C3orf38, C5orf15, C6orf118, C6orf120, C6orf136, C8orf33, C8orf88, C9orf40, CA11, CACNA1G, CACYBP, CADM4, CADPS2, CALB1, CALD1, CALHM2, CALM3, CAMK2A, CAMK2N2, CAMKV, CAMSAP2, CAP1, CAPG, CAPN1, CAPN5, CARD9, CARM1, CASC3, CASP6, CASP7, CAV2, CBLN3, CBX7, CCDC117, CCDC160, CCDC177, CCDC25, CCDC28A, CCDC50, CCDC92B, CCNA1, CCNC, CCND1, CCNI, CCSAP, CCT4, CCT6A, CD109, CD151, CD2, CD302, CD55, CD59, CD81, CD83, CD9, CD99, CDC20, CDCA7, CDH18, CDH22, CDK16, CDK17, CDK5, CDK5R2, CDKL2, CDKN1A, CDKN1B, CEACAM19, CEBPD, CENPF, CENPV, CENPVL3, CENPW, CEP128, CERCAM, CERK, CERS2, CFAP20DC, CFAP90, CGN, CHAC1, CHAF1B, CHFR, CHIC2, CHMP3, CHP1, CHRDL1, CHRNA2, CHRNA4, CHRNA5, CHST1, CHST11, CHST14, CHST15, CIBAR2, CILP2, CIRBP, CISD1, CIT, CKAP2L, CLCN5, CLDND1, CLEC18B, CLU, CLUH, CMC2, CMPK1, CNGA3, CNGB1, CNIH2, CNN1, CNN2, CNTN5, COCH, COL2A1, COL4A2, COL5A2, COL9A1, COLGALT2, COPG2, COQ10A, COQ2, COQ5, CORO2A, COX20, COX4I1, COX7A2L, CPEB1, CPNE5, CPNE7, CPNE8, CPQ, CPS1, CRACDL, CRADD, CREB3L1, CREBL2, CREG2, CRYGC, CSDC2, CSPG4, CTBP1, CTNNAL1, CTSB, CTSC, CTSL, CTSZ, CTXN1, CTXND1, CUBN, CUL5, CUL7, CUX2, CXCR4, CXXC5, CYP1B1, CYP27A1, CYP7B1, CYRIA, DACT1, DBI, DCPS, DCTD, DCUN1D1, DCXR, DDX25, DDX60L, DENND10, DENND4B, DEPDC1, DERA, DERL1, DGKB, DGKE, DGUOK, DHX33, DISP2, DISP3, DLGAP1, DLK1, DMGDH, DMRTA1, DMXL1, DNAAF3, DNAAF9, DNAJA2, DNAJC21, DNAJC5, DNAL1, DNMT3A, DOC2A, DOC2B, DOCK3, DOCK9, DPF1, DPH6, DPYS, DRAM1, DRAP1, DSC2, DTD2, DTHD1, DTYMK, DUSP12, DUSP3, DYDC2, DZIP1, ECEL1, EDIL3, EDNRB, EEF1B2, EEF2, EFCC1, EFEMP2, EFHD2, EFNA1, EFNA5, EFNB3, EGF, EGFL7, EHBP1L1, EHHADH, EI24, EID2B, EIF2S3, EIF2S3B, EIF3M, EIF4B, EIF5A, EIF5AL1, ELAPOR1, ELAPOR2, ELFN2, ELMO1, ELMOD1, ELMOD2, ELN, ELOC, ELOVL5, ELOVL7, EMC10, EMC7, EMID1, EMILIN3, EML5, ENPP2, ENTPD4, EOLA1, EOLA2, EPDR1, EPN3, EPOP, EPPK1, EPS15, EPS8L2, ERAP1, ERAP2, ERFL, ERGIC2, ERGIC3, ERMP1, ERN1, ERO1A, ERO1B, ERP29, ESCO2, ETFB, ETHE1, EXD2, EXOC6, EXOSC8, EXTL2, FAAP24, FABP3, FAH, FAIM2, FAM107A, FAM111A, FAM114A1, FAM131C, FAM163A, FAM167A, FAM168A, FAM171B, FAM20A, FAM234B, FANCF, FARS2, FAT3, FAXDC2, FBLIM1, FBLN1, FBLN2, FBN1, FBN2, FBN3, FBXL2, FBXO10, FBXO25, FBXO46, FBXO8, FBXW9, FCHO1, FCHO2, FDFT1, FDPS, FDX1, FGF10, FGFBP3, FHL2, FHL3, FILIP1L, FIS1, FLAD1, FLNA, FLOT1, FLRT1, FNDC10, FNDC4, FOXJ1, FOXJ2, FOXO3, FOXO4, FOXP1, FREM2, FSIP1, FSTL1, FTCDNL1, FTL, FTO, FTSJ3, FUCA1, FUCA2, FURIN, FYCO1, FYRD1, FZD1, FZD5, G3BP2, GABRB3, GALC, GALNT10, GAP43, GARIN5A, GATC, GCA, GCAT, GDI1, GDNF, GFM2, GGCT, GLB1L2, GLIPR1, GLT1D1, GM2A, GMFB, GNA11, GNAI1, GNAI2, GNAL, GNAO1, GNAT3, GNAZ, GNB3, GNG2, GNS, GOLM1, GPAT4, GPCPD1, GPD2, GPN1, GPR17, GPR180, GPR19, GPR37L1, GPR45, GPSM1, GPX3, GPX7, GPX8, GREM2, GRIA1, GRIK4, GRIN2D, GRK5, GRM2, GRM4, GRM5, GRN, GSG1, GSK3B, GSTM2, GSTM3, GSTP1, GTF2F2, GTPBP1, GUCA1B, GUCY1A2, GVQW3, H1-0, H2AC15, H2AC8, H2AZ2, H6PD, HADHB, HARS1, HAUS2, HBP1, HBS1L, HCCS, HCN1, HCN2, HCRTR2, HDAC3, HDAC9, HEBP2, HECW1, HEPH, HES2, HEXB, HHIP, HIF1AN, HIF3A, HIPK3, HLA-B, HLA-C, HLTF, HMCN1, HMGCS1, HMGN2, HMOX1, HNMT, HNRNPA0, HPF1, HRC, HS3ST4, HSBP1, HSBP1L1, HSP90AA1, HTATIP2, HYI, IAH1, IDH1, IDI1, IDS, IFI35, IFNLR1, IFT70A, IFT70B, IGF2, IGF2BP3, IGF2R, IGFBP3, IGFBP7, IGSF11, IGSF3, IL17RA, IL17RB, IL17RC, IL27RA, ILF2, ILRUN, IMP4, IMPDH2, IMPG2, INAFM1, INAVA, INHBB, INMT, INPP1, INPP5E, INPP5F, INSRR, INSYN2B, INTS14, IPO11, IQCJ-SCHIP1, IRAK1BP1, IRF2BPL, ISCU, ISYNA1, ITGAV, ITGB1BP1, ITM2B, ITPK1, ITPKB, ITPRIPL1, ITPRIPL2, JARID2, JDP2, JMY, JPT1, JPT2, JRK, KATNAL1, KATNAL2, KAZALD1, KBTBD7, KCNA5, KCNAB1, KCNC4, KCND2, KCNH1, KCNH3, KCNH4, KCNJ5, KCNMB2, KCNN3, KCNQ1, KCTD12, KDM1B, KDR, KIAA0040, KIAA0513, KIAA0930, KIF13B, KIF16B, KIF18B, KIF21B, KIF23, KLHDC8A, KLHDC8B, KLHL15, KLHL8, KLLN, KNL1, KNSTRN, L1CAM, L3MBTL2, L3MBTL4, LAMA4, LAMC1, LAMP1, LAMP2, LAMTOR5, LANCL1, LAPTM4A, LAPTM4B, LATS2, LDB2, LEFTY2, LEPROT, LGALS3, LGI4, LGR5, LHFPL3, LHX1, LIN28A, LIN28B, LIPG, LIPT2, LMO3, LMO7, LOC728392, LONRF1, LONRF3, LOXL4, LPAR1, LPP, LRAT, LRP1, LRP1B, LRRC1, LRRC23, LRRC32, LRRC40, LRRC4B, LRRC51, LRRC58, LRRC59, LRRC7, LRRC8A, LRRC8B, LRRN2, LSM10, LSM11, LSS, LTA4H, LTBP3, LURAP1, LYSET, LYSMD2, LZIC, MADD, MAFB, MAGT1, MALSU1, MAN1C1, MAN2A1, MAN2B2, MAP10, MAP1A, MAP1LC3A, MAP2K6, MAP3K20, MAP3K21, MAP3K3, MAP4K2, MAP7, MAP7D2, MAP9, MAPK11, MAPK3, MAPK8IP1, MAPK8IP2, MAPKAPK3, MAPT, MARCO, MARVELD1, MATN2, MC4R, MCEE, MCFD2, MCRIP1, MDGA1, MDGA2, MDH1B, MDH2, MEGF11, MEGF8, MEST, METRN, METTL3, MFAP3L, MGST3, MIDEAS, MIF4GD, MIGA1, MIMS2, MINDY1, MKRN2, MKRN3, MLIP, MMP11, MMP14, MMP2, MMP24, MMRN2, MMUT, MOB3B, MOCS2, MORF4L2, MOSPD1, MPI, MPP2, MPZL1, MPZL3, MR1, MRAS, MRC2, MRPL15, MRPL20, MRPL35, MRPL37, MRPL57, MRPS10, MRPS33, MRPS7, MSMO1, MSN, MSRB2, MSRB3, MT1G, MT1H, MTARC1, MTFR1L, MTHFD1L, MTMR6, MTSS1, MTX3, MVD, MVK, MXD4, MYADM, MYBPC1, MYCL, MYH9, MYL9, MYO15A, MYO19, MYO5C, MZT1, N4BP2L1, NAB2, NACC2, NAP1L2, NAP1L3, NAPG, NAT14, NATD1, NAV1, NBDY, NCBP1, NCDN, NCKAP1, NCOA4, NDC1, NDE1, NDFIP1, NDRG1, NDUFAF5, NDUFAF8, NDUFB10, NDUFB3, NDUFB5, NDUFC2, NDUFS3, NECTIN3, NEDD4, NEFH, NEGR1, NEMP2, NEUROG3, NFIA, NFIC, NFS1, NHERF1, NHLH1, NHLRC1, NHSL3, NIBAN1, NIFK, NINJ1, NIPAL2, NLGN3, NME2, NME4, NOL11, NOMO1, NONO, NOTCH4, NPFFR2, NPR2, NPRL3, NR1D2, NR2F6, NR5A1, NRGN, NRN1, NSDHL, NSMF, NSUN7, NTN4, NTRK1, NTSR1, NUDT15, NUDT18, NUDT19, NUDT5, NUMB, NUP88, NXPH4, NYNRIN, OAF, OCRL, OLA1, OLFM1, OLFML3, ONECUT1, OPCML, OPLAH, OPN3, OPRL1, OSBPL11, OSBPL8, OSTM1, OTUD1, OTUD3, OXCT1, P2RX4, P2RX6, P4HA2, P4HB, PABPC4L, PABPC5, PAFAH1B2, PAICS, PAK1IP1, PAK2, PAK4, PALD1, PAM, PAMR1, PANK2, PAPPA, PARD6G, PARP12, PARP14, PARP16, PARP9, PAX5, PC, PCDH15, PCDH19, PCDH9, PCDHA11, PCDHA12, PCDHA4, PCDHAC2, PCDHB7, PCDHB9, PCMTD2, PCP4L1, PCSK4, PDCD5, PDE11A, PDGFRB, PDIA6, PDK4, PDLIM7, PDPK1, PDPR, PDZD11, PEBP1, PEMT, PERP, PEX5L, PFKFB3, PFKM, PGAP3, PGGHG, PHF20, PHF21B, PHGDH, PHLDA2, PHLPP2, PHYHIP, PI4K2A, PI4K2B, PIGS, PIGT, PIK3CD, PIK3IP1, PIM2, PIP4K2A, PIPOX, PIR, PJVK, PKIG, PKM, PLA2G12A, PLCH2, PLCXD2, PLEKHG4, PLOD1, PLPP2, PLPP5, PLPPR1, PLS3, PLXNC1, PMFBP1, PNMA2, PNMA6A, PNMT, PNPLA4, PNPT1, PNRC1, POC1A, POGLUT2, POGLUT3, POLB, POLE3, POLR2H, POM121, POM121C, POMC, PON2, POU3F1, POU4F1, PPARGC1B, PPFIA4, PPM1M, PPP1R11, PPP1R16B, PPP1R17, PPP2R1A, PPP2R1B, PPP2R2B, PPP2R5C, PPP6R2, PPTC7, PRCP, PRELP, PRKACB, PRKAR1B, PRKCG, PRKG1, PRKN, PRMT1, PRMT6, PRPF40B, PRPF8, PRPH, PRR18, PRR5L, PRRT2, PRRT4, PRSS51, PRUNE2, PRX, PRXL2C, PSD, PSMB1, PSMB2, PSMD1, PSME2, PTBP3, PTER, PTGR3, PTGS2, PTH1R, PTK7, PTP4A2, PTPDC1, PTPN14, PTPN23, PTPRE, PTPRK, PTPRN2, PTPRS, PTPRU, PTX3, PUDP, PUS7L, PYGL, PYGM, PYROXD1, QSER1, R3HDM2, RAB11FIP5, RAB1A, RAB28, RAB32, RAB34, RAB38, RAB3C, RAB3IL1, RAB3IP, RAB40B, RAB42, RAB4A, RAB5A, RAB6B, RABEP1, RABEPK, RABGGTB, RAD1, RADIL, RALGPS1, RAMAC, RANBP1, RANBP9, RAPGEF5, RARB, RASA3, RASGRF2, RASSF2, RASSF4, RAVER1, RBFOX3, RBM24, RBM3, RBM7, RBMS2, RCC2, RCCD1, RCN2, REEP3, REEP5, REG1A, RELL1, RET, RETREG1, RFTN1, RGL2, RGMB, RGS4, RGS8, RHEB, RHOBTB2, RIC1, RIMKLA, RIPOR1, RMI2, RNF11, RNF112, RNF123, RNF152, RNF215, RNF38, ROBO1, ROBO3, RPA1, RPF1, RPL10A, RPL19, RPL23A, RPL24, RPL35, RPL41, RPS18, RPS2, RPS26, RPS6KA5, RPSA, RRAGD, RRM2B, RSPH4A, RTCA, RTL9, RTN4, RTN4RL1, RTP5, RTRAF, RUBCN, S100PBP, SAAL1, SACK1H, SAMD11, SAMTOR, SARS1, SATB1, SBNO2, SCAMP3, SCD, SCG2, SCML4, SCN2A, SCN8A, SCPEP1, SCRG1, SDC1, SDCBP, SDHC, SEC24D, SEC61A2, SEL1L, SELENOM, SELENON, SELENOP, SEMA4C, SEMA4D, SEPTIN2, SEPTIN4, SERINC1, SERINC2, SERINC3, SERPINA5, SERPINH1, SERTAD3, SFT2D3, SGPL1, SH2D5, SH3BGRL, SH3GL1, SH3KBP1, SH3RF1, SHC4, SHISA9, SHLD2, SHMT2, SHOX2, SHROOM1, SHROOM2, SHTN1, SIAE, SKA1, SLAIN1, SLC12A4, SLC12A6, SLC12A7, SLC16A1, SLC16A3, SLC16A9, SLC22A5, SLC24A2, SLC24A5, SLC25A24, SLC25A26, SLC25A39, SLC25A41, SLC25A43, SLC25A44, SLC2A1, SLC2A10, SLC2A3, SLC2A6, SLC30A9, SLC35A5, SLC35D2, SLC35E1, SLC35F3, SLC38A1, SLC38A7, SLC44A2, SLC45A4, SLC49A4, SLC4A11, SLC4A3, SLC4A4, SLC5A6, SLC7A1, SLC8B1, SLC9A6, SLC9A7, SLCO1A2, SLK, SMAD5, SMAD6, SMARCA1, SMARCC1, SMARCC2, SMARCD2, SMC4, SMCO4, SMIM10L1, SMIM10L2B, SMIM14, SMS, SNAP23, SNAP29, SNAP91, SNCA, SNCG, SNN, SNRNP200, SNX12, SNX17, SNX21, SNX22, SNX30, SOCS2, SORBS2, SOS2, SOX7, SOX8, SPACA9, SPATA7, SPC24, SPCS3, SPHK1, SPINT1, SPPL2A, SPTSSA, SRD5A3, SREBF1, SRL, SRPK3, SSC5D, SSH1, SSPN, SSR1, SST, SSTR3, SSUH2, ST3GAL5, ST6GALNAC5, ST8SIA2, ST8SIA3, ST8SIA5, STAC, STAMBPL1, STAR, STAT3, STK10, STK25, STK32C, STXBP1, SUFU, SULT1C4, SUMF1, SUN2, SUSD1, SV2A, SYBU, SYDE1, SYNGR2, SYNGR3, SYNJ2, SYNM, SYT17, SYT2, SYT7, TAF10, TAF4B, TAGLN, TAPBP, TAS1R3, TAX1BP1, TBC1D16, TBC1D4, TBCA, TBK1, TBXAS1, TCF25, TCF3, TCFL5, TCIM, TCTN1, TCTN2, TEF, TERF1, TESMIN, TFAM, TFE3, TGFB1I1, TGFBR1, TGFBR2, TGFBR3, TGM2, TH, THAP8, THNSL2, TIAM1, TICAM1, TIE1, TIMM10B, TIMM23, TIMP3, TIPE1, TKT, TLL2, TLN1, TLX1, TMCC2, TMED1, TMED4, TMED8, TMEM116, TMEM123, TMEM132D, TMEM145, TMEM163, TMEM169, TMEM176A, TMEM176B, TMEM185B, TMEM192, TMEM200B, TMEM203, TMEM219, TMEM250, TMEM271, TMEM38B, TMEM45A, TMEM86A, TMEM94, TMEM9B, TMOD2, TMOD3, TMPO, TMSB15A, TMTC4, TNFRSF10B, TNFRSF21, TNIP1, TNNI1, TNPO1, TNS1, TOM1L1, TOMM20, TOP2A, TOPBP1, TP53INP1, TP73, TPGS2, TPM3, TPMT, TPP1, TPRG1L, TPST1, TPX2, TRABD2B, TRAF3, TRAF5, TRARG1, TRIAP1, TRIM25, TRIM37, TRIM56, TRIM59, TRIM67, TRIM68, TRIM9, TRIP6, TRMT10A, TSGA10IP, TSPAN31, TSPAN4, TSPO, TSPYL2, TTC7B, TTI1, TTLL11, TTLL5, TTYH2, TUBA1A, TUBA1B, TUBB3, TUG1, TVP23A, TWSG1, TXNDC16, TXNDC5, TXNIP, TXNRD3, TYMS, TYSND1, UBA1, UBA5, UBAC2, UBASH3B, UBE2D4, UBE2QL1, UBE2R2, UBE2T, UBE2W, UBE3A, UBL7, UFC1, ULBP3, ULK2, UNC45A, UQCC6, UQCRFS1, UROS, USH2A, USP18, USP2, UVSSA, UXT, VAC14, VASH2, VASN, VAT1, VAT1L, VAV3, VEPH1, VHL, VMA21, VMAC, VOPP1, VPS25, VPS35L, VRK2, VSTM2A, VSTM2L, VTA1, WARS2, WASF2, WDR1, WDR17, WDR49, WDR7, WEE1, WFIKKN1, WFIKKN2, WFS1, WNT3, WNT5A, WNT9A, WRNIP1, WSB2, XKR8, XRCC6, XYLB, YARS1, YIPF1, YPEL1, YPEL4, YWHAB, ZBTB16, ZBTB3, ZBTB4, ZBTB5, ZBTB7C, ZC3H12B, ZCCHC17, ZCRB1, ZDHHC1, ZDHHC20, ZDHHC23, ZDHHC24, ZDHHC7, ZFHX2, ZFP90, ZFYVE9, ZHX1, ZHX3, ZKSCAN7, ZMAT3, ZMAT4, ZMYM3, ZMYND10, ZNF135, ZNF236, ZNF32, ZNF33B, ZNF365, ZNF391, ZNF415, ZNF512, ZNF518B, ZNF532, ZNF544, ZNF593, ZNF658, ZNF697, ZNF768, ZNF783, ZNF792, ZSCAN31, ZSWIM4, ZWILCH

Column: 44319_2023_24_MOESM4_ESM.xlsx-DEG-gene_name
Genes (1585): AAGAB, ABCC8, ABCD2, ABCG2, ABCG4, ABHD2, ABTB1, ACACA, ACADS, ACAT2, ACBD7, ACKR3, ACO2, ACP2, ACSL1, ACSS3, ACTC1, ACTG2, ACTN1, ACTR3, ACVR1, ADA2, ADAM12, ADAM19, ADAMTS14, ADAMTS16, ADAMTS19, ADAMTSL1, ADCY2, ADCYAP1, ADCYAP1R1, ADGRB1, ADGRB2, ADGRG1, ADI1, ADK, ADM5, AEBP1, AGA, AGBL1, AGPAT1, AGPAT2, AGPAT4, AGPAT5, AIDA, AIFM2, AIM2, AK9, AKAP11, AKNAD1, AKR1B1, ALCAM, ALDH18A1, ALDH1L2, ALDOA, ALG10B, ALG14, ALKAL2, ALKBH8, AMER2, AMFR, AMN, AMOTL2, AMPD2, AMPH, AMZ2, ANAPC13, ANK2, ANKFY1, ANKRA2, ANKRD13C, ANKRD33B, ANKRD52, ANKRD63, ANO10, ANP32A, ANXA11, ANXA6, AP5B1, APBB2, APC, APCDD1, APLF, APMAP, APOLD1, APOOL, APRT, ARB2A, ARC, ARHGAP1, ARHGAP11A, ARHGEF39, ARHGEF40, ARL1, ARL2BP, ARL6IP5, ARL6IP6, ARL8A, ARMC6, ARMCX2, ARSD, ASB13, ASB2, ASH2L, ASIC1, ASMTL, ASNSD1, ASPM, ASXL3, ATE1, ATF4, ATF5, ATG4A, ATL3, ATOH8, ATOSA, ATOSB, ATP1B2, ATP5F1D, ATP5MG, ATP5PD, ATP6V0D1, ATP6V0E2, ATP6V1E1, ATP6V1E2, ATP7A, ATXN10, AVEN, B3GALNT1, B3GALT2, B3GALT4, B3GLCT, B4GALT2, B4GALT4, BACE2, BAG1, BAHD1, BAIAP3, BASP1, BBC3, BBS4, BCL2L13, BCL3, BCL9, BEGAIN, BEND4, BID, BIRC5, BIRC7, BLCAP, BLOC1S2, BMAL2, BMP7, BORCS7, BRIX1, BTBD2, BTBD3, BTBD6, BTF3, BZW1, C11orf71, C16orf82, C18orf21, C1QL1, C1QL2, C1QL4, C1orf115, C2CD2, C2orf69, C3orf38, C5orf15, C6orf118, C6orf120, C6orf136, C8orf33, C8orf88, C9orf40, CA11, CACNA1G, CACYBP, CADM4, CADPS2, CALB1, CALD1, CALHM2, CALM3, CAMK2A, CAMK2N2, CAMKV, CAMSAP2, CAP1, CAPG, CAPN1, CAPN5, CARD9, CARM1, CASC3, CASP6, CASP7, CAV2, CBLN3, CBX7, CCDC117, CCDC160, CCDC177, CCDC25, CCDC28A, CCDC50, CCNA1, CCNC, CCND1, CCNI, CCSAP, CCT4, CCT6A, CD109, CD151, CD2, CD302, CD55, CD59, CD81, CD83, CD9, CD99, CDC20, CDCA7, CDH18, CDH22, CDK16, CDK17, CDK5, CDK5R2, CDKL2, CDKN1A, CDKN1B, CEACAM19, CEBPD, CENPF, CENPV, CENPVL3, CENPW, CEP128, CERCAM, CERK, CERS2, CFAP20DC, CFAP90, CGN, CHAC1, CHAF1B, CHFR, CHIC2, CHMP3, CHN2, CHP1, CHRDL1, CHRNA2, CHRNA4, CHRNA5, CHST1, CHST11, CHST14, CHST15, CIBAR2, CILP2, CIRBP, CISD1, CIT, CKAP2L, CLCN5, CLDND1, CLEC18B, CLU, CLUH, CMC2, CMPK1, CNGA3, CNGB1, CNIH2, CNN1, CNN2, CNTN5, COCH, COL2A1, COL4A2, COL5A2, COL9A1, COLGALT2, COPG2, COQ10A, COQ2, COQ5, CORO2A, COX20, COX4I1, COX7A2L, CPEB1, CPNE5, CPNE7, CPNE8, CPQ, CPS1, CRACDL, CRADD, CREB3L1, CREBL2, CREG2, CRYGC, CSDC2, CSPG4, CTBP1, CTNNAL1, CTSB, CTSC, CTSL, CTSZ, CTXN1, CTXND1, CUBN, CUL5, CUL7, CUX2, CXCR4, CXXC5, CYP1B1, CYP27A1, CYP7B1, CYRIA, DACT1, DBI, DCPS, DCTD, DCUN1D1, DCXR, DDX25, DDX60L, DENND10, DENND4B, DEPDC1, DERA, DERL1, DGKB, DGKE, DGUOK, DHX33, DISP2, DISP3, DLGAP1, DLK1, DMGDH, DMRTA1, DMXL1, DNAAF3, DNAAF9, DNAJA2, DNAJC21, DNAJC5, DNAL1, DNMT3A, DOC2A, DOC2B, DOCK3, DOCK9, DPF1, DPH6, DPYS, DRAM1, DRAP1, DSC2, DTD2, DTHD1, DTYMK, DUSP12, DUSP3, DYDC2, DZIP1, ECEL1, EDIL3, EDNRB, EEF1B2, EEF2, EFCC1, EFEMP2, EFHD2, EFNA1, EFNA5, EFNB3, EGF, EGFL7, EHBP1L1, EHHADH, EI24, EID2B, EIF2S3, EIF2S3B, EIF3M, EIF4B, EIF5A, EIF5AL1, ELAPOR1, ELAPOR2, ELFN2, ELMO1, ELMOD1, ELMOD2, ELN, ELOC, ELOVL5, ELOVL7, EMC10, EMC7, EMID1, EMILIN3, EML5, ENPP2, ENTPD4, EOLA1, EOLA2, EPDR1, EPN3, EPOP, EPPK1, EPS15, EPS8L2, ERAP1, ERAP2, ERFL, ERGIC2, ERGIC3, ERMP1, ERN1, ERO1A, ERO1B, ERP29, ESCO2, ETFB, ETHE1, EXD2, EXOC6, EXOSC8, EXTL2, F8A1, FAAP24, FABP3, FAH, FAIM2, FAM107A, FAM111A, FAM114A1, FAM131C, FAM163A, FAM167A, FAM168A, FAM171B, FAM20A, FAM234B, FANCF, FARS2, FAT3, FAXDC2, FBLIM1, FBLN1, FBLN2, FBN1, FBN2, FBN3, FBXL2, FBXO10, FBXO25, FBXO46, FBXO8, FBXW9, FCHO1, FCHO2, FDFT1, FDPS, FDX1, FGF10, FGFBP3, FHL2, FHL3, FILIP1L, FIS1, FLAD1, FLNA, FLOT1, FLRT1, FNDC10, FNDC4, FOXJ1, FOXJ2, FOXO3, FOXO4, FOXP1, FREM2, FSIP1, FSTL1, FTCDNL1, FTL, FTO, FTSJ3, FUCA1, FUCA2, FURIN, FYCO1, FYRD1, FZD1, FZD5, G3BP2, GABRB3, GALC, GALNT10, GAP43, GARIN5A, GATC, GCA, GCAT, GDI1, GDNF, GFM2, GGCT, GLB1L2, GLIPR1, GLT1D1, GM2A, GMFB, GNA11, GNAI1, GNAI2, GNAL, GNAO1, GNAT3, GNAZ, GNB3, GNG2, GNS, GOLM1, GPAT4, GPCPD1, GPD2, GPN1, GPR17, GPR180, GPR19, GPR37L1, GPR45, GPSM1, GPX3, GPX7, GPX8, GREM2, GRIA1, GRIK4, GRIN2D, GRK5, GRM2, GRM4, GRM5, GRN, GSG1, GSK3B, GSTM2, GSTM3, GSTP1, GTF2F2, GTPBP1, GUCA1B, GUCY1A2, GVQW3, H1-0, H2AC15, H2AC8, H2AZ2, H6PD, HADHB, HARS1, HAUS2, HBP1, HBS1L, HCCS, HCN1, HCN2, HCRTR2, HDAC3, HDAC9, HEBP2, HECW1, HEPH, HES2, HEXB, HHIP, HIF1AN, HIF3A, HIPK3, HLA-B, HLA-C, HLTF, HMCN1, HMGCS1, HMGN2, HMOX1, HNMT, HNRNPA0, HPF1, HRC, HS3ST4, HSBP1, HSBP1L1, HSP90AA1, HTATIP2, HYI, IAH1, IDH1, IDI1, IDS, IFI35, IFNLR1, IFT70A, IGF2, IGF2BP3, IGF2R, IGFBP3, IGFBP7, IGSF11, IGSF3, IL17RA, IL17RB, IL17RC, IL27RA, ILF2, ILRUN, IMP4, IMPDH2, IMPG2, INAFM1, INAVA, INHBB, INMT, INPP1, INPP5E, INPP5F, INSRR, INSYN2B, INTS14, IPO11, IQCJ-SCHIP1, IRAK1BP1, IRF2BPL, ISCU, ISYNA1, ITGAV, ITGB1BP1, ITM2B, ITPK1, ITPKB, ITPRIPL1, ITPRIPL2, JARID2, JDP2, JMY, JPT1, JPT2, JRK, KATNAL1, KATNAL2, KAZALD1, KBTBD7, KCNA5, KCNAB1, KCNC4, KCND2, KCNH1, KCNH3, KCNH4, KCNJ5, KCNMB2, KCNN3, KCNQ1, KCTD12, KDM1B, KDR, KIAA0040, KIAA0513, KIAA0930, KIF13B, KIF16B, KIF18B, KIF21B, KIF23, KLHDC8A, KLHDC8B, KLHL15, KLHL8, KLLN, KNL1, KNSTRN, L1CAM, L3MBTL2, L3MBTL4, LAMA4, LAMC1, LAMP1, LAMP2, LAMTOR5, LANCL1, LAPTM4A, LAPTM4B, LATS2, LDB2, LEFTY2, LEPROT, LGALS3, LGI4, LGR5, LHFPL3, LHX1, LIN28A, LIN28B, LIPG, LIPT2, LMO3, LMO7, LONRF1, LONRF3, LOXL4, LPAR1, LPP, LRAT, LRP1, LRP1B, LRRC1, LRRC23, LRRC32, LRRC40, LRRC4B, LRRC58, LRRC59, LRRC7, LRRC8A, LRRC8B, LRRN2, LRTOMT, LSM10, LSM11, LSS, LTA4H, LTBP3, LURAP1, LYSET, LYSMD2, LZIC, MADD, MAFB, MAGT1, MALSU1, MAN1C1, MAN2A1, MAN2B2, MAP10, MAP1A, MAP1LC3A, MAP2K6, MAP3K20, MAP3K21, MAP3K3, MAP4K2, MAP7, MAP7D2, MAP9, MAPK11, MAPK3, MAPK8IP1, MAPK8IP2, MAPKAPK3, MAPT, MARCO, MARVELD1, MATN2, MC4R, MCEE, MCFD2, MCRIP1, MDGA1, MDGA2, MDH1B, MDH2, MEGF11, MEGF8, MEST, METRN, METTL3, MFAP3L, MGST3, MIDEAS, MIF4GD, MIGA1, MIMS2, MINDY1, MKRN2, MKRN3, MLIP, MMP11, MMP14, MMP2, MMP24, MMRN2, MMUT, MOB3B, MOCS2, MORF4L2, MOSPD1, MPI, MPP2, MPZL1, MPZL3, MR1, MRAS, MRC2, MRPL15, MRPL20, MRPL35, MRPL37, MRPL57, MRPS10, MRPS33, MRPS7, MSMO1, MSN, MSRB2, MSRB3, MT-ND6, MT1G, MT1H, MTARC1, MTFR1L, MTHFD1L, MTMR6, MTSS1, MTX3, MVD, MVK, MXD4, MYADM, MYBPC1, MYCL, MYH9, MYL9, MYO15A, MYO19, MYO5C, MZT1, N4BP2L1, NAB2, NACC2, NAP1L2, NAP1L3, NAPG, NAT14, NATD1, NAV1, NBDY, NCBP1, NCDN, NCKAP1, NCOA4, NDC1, NDE1, NDFIP1, NDRG1, NDUFAF5, NDUFAF8, NDUFB10, NDUFB3, NDUFB5, NDUFC2, NDUFS3, NECTIN3, NEDD4, NEFH, NEGR1, NEMP2, NEUROG3, NFIA, NFIC, NFS1, NHERF1, NHLH1, NHLRC1, NHSL3, NIBAN1, NIFK, NINJ1, NIPAL2, NLGN3, NME2, NME4, NOL11, NOMO1, NONO, NOTCH4, NPFFR2, NPR2, NPRL3, NR1D2, NR2F6, NR5A1, NRGN, NRN1, NSDHL, NSMF, NSUN7, NTN4, NTRK1, NTSR1, NUDT15, NUDT18, NUDT19, NUDT5, NUMB, NUP88, NXPH4, NYNRIN, OAF, OCRL, OLA1, OLFM1, OLFML3, ONECUT1, OPCML, OPLAH, OPN3, OPRL1, OSBPL11, OSBPL8, OSTM1, OTUD1, OTUD3, OXCT1, P2RX4, P2RX6, P4HA2, P4HB, PABPC4L, PABPC5, PAFAH1B2, PAICS, PAK1IP1, PAK2, PAK4, PAK6, PALD1, PAM, PAMR1, PANK2, PAPPA, PARD6G, PARP12, PARP14, PARP16, PARP9, PAX5, PC, PCDH15, PCDH19, PCDH9, PCDHA11, PCDHA12, PCDHA4, PCDHAC2, PCDHB7, PCDHB9, PCMTD2, PCP4L1, PCSK4, PDCD5, PDE11A, PDGFRB, PDIA6, PDK4, PDLIM7, PDPK1, PDPR, PDZD11, PEBP1, PEMT, PERP, PEX5L, PFKFB3, PFKM, PGAP3, PGGHG, PHF20, PHF21B, PHGDH, PHLDA2, PHLPP2, PHYHIP, PI4K2A, PI4K2B, PIGS, PIGT, PIK3CD, PIK3IP1, PIM2, PIP4K2A, PIPOX, PIR, PJVK, PKIG, PKM, PLA2G12A, PLCH2, PLCXD2, PLEKHG4, PLOD1, PLPP2, PLPP5, PLPPR1, PLS3, PLXNC1, PMFBP1, PNMA2, PNMA6A, PNMT, PNPLA4, PNPT1, PNRC1, POC1A, POGLUT2, POGLUT3, POLB, POLE3, POLR2H, POM121, POM121C, POMC, PON2, POU3F1, POU4F1, PPARGC1B, PPFIA4, PPM1M, PPP1R11, PPP1R16B, PPP1R17, PPP2R1A, PPP2R1B, PPP2R2B, PPP2R5C, PPP6R2, PPTC7, PRCP, PRELP, PRKACB, PRKAR1B, PRKCG, PRKG1, PRKN, PRMT1, PRMT6, PRPF40B, PRPF8, PRPH, PRR18, PRR5L, PRRT2, PRRT4, PRSS51, PRUNE2, PRX, PRXL2C, PSD, PSMB1, PSMB2, PSMD1, PSME2, PTBP3, PTER, PTGR3, PTGS2, PTH1R, PTK7, PTP4A2, PTPDC1, PTPN14, PTPN23, PTPRE, PTPRK, PTPRN2, PTPRS, PTPRU, PTX3, PUDP, PUS7L, PYGL, PYGM, PYROXD1, QSER1, R3HDM2, RAB11FIP5, RAB1A, RAB28, RAB32, RAB34, RAB38, RAB3C, RAB3IL1, RAB3IP, RAB40B, RAB42, RAB4A, RAB5A, RAB6B, RABEP1, RABEPK, RABGGTB, RAD1, RADIL, RALGPS1, RAMAC, RANBP1, RANBP9, RAPGEF5, RARB, RASA3, RASGRF2, RASSF2, RASSF4, RAVER1, RBFOX3, RBM24, RBM3, RBM7, RBMS2, RCC2, RCCD1, RCN2, REEP3, REEP5, REG1A, RELL1, RET, RETREG1, RFTN1, RGL2, RGMB, RGS4, RGS8, RHEB, RHOBTB2, RIC1, RIMKLA, RIPOR1, RMI2, RNF11, RNF112, RNF123, RNF152, RNF215, RNF38, ROBO1, ROBO3, RPA1, RPF1, RPL10A, RPL19, RPL23A, RPL24, RPL35, RPL41, RPS18, RPS2, RPS26, RPS6KA5, RPSA, RRAGD, RRM2B, RSPH4A, RTCA, RTL9, RTN4, RTN4RL1, RTP5, RTRAF, RUBCN, S100PBP, SAAL1, SACK1H, SAMD11, SAMTOR, SARS1, SATB1, SBNO2, SCAMP3, SCD, SCG2, SCML4, SCN2A, SCN8A, SCPEP1, SCRG1, SDC1, SDCBP, SDHC, SEC24D, SEC61A2, SEL1L, SELENOM, SELENON, SELENOP, SEMA4C, SEMA4D, SEPTIN2, SEPTIN4, SERINC1, SERINC2, SERINC3, SERPINA5, SERPINH1, SERTAD3, SFT2D3, SGPL1, SH2D5, SH3BGRL, SH3GL1, SH3KBP1, SH3RF1, SHC4, SHISA9, SHLD2, SHMT2, SHOX2, SHROOM1, SHROOM2, SHTN1, SIAE, SKA1, SLAIN1, SLC12A4, SLC12A6, SLC12A7, SLC16A1, SLC16A3, SLC16A9, SLC22A5, SLC24A2, SLC24A5, SLC25A24, SLC25A26, SLC25A39, SLC25A41, SLC25A43, SLC25A44, SLC2A1, SLC2A10, SLC2A3, SLC2A6, SLC30A9, SLC35A5, SLC35D2, SLC35E1, SLC35F3, SLC38A1, SLC38A7, SLC44A2, SLC45A4, SLC49A4, SLC4A11, SLC4A3, SLC4A4, SLC5A6, SLC7A1, SLC8B1, SLC9A6, SLC9A7, SLCO1A2, SLK, SMAD5, SMAD6, SMARCA1, SMARCC1, SMARCC2, SMARCD2, SMC4, SMCO4, SMIM10L1, SMIM10L2B, SMIM14, SMS, SNAP23, SNAP29, SNAP91, SNCA, SNCG, SNN, SNRNP200, SNX12, SNX17, SNX21, SNX22, SNX30, SOCS2, SORBS2, SOS2, SOX7, SOX8, SPACA9, SPATA7, SPC24, SPCS3, SPHK1, SPINT1, SPPL2A, SPTSSA, SRD5A3, SREBF1, SRL, SRPK3, SSC5D, SSH1, SSPN, SSR1, SST, SSTR3, SSUH2, ST3GAL5, ST6GALNAC5, ST8SIA2, ST8SIA3, ST8SIA5, STAC, STAMBPL1, STAR, STAT3, STK10, STK25, STK32C, STXBP1, SUFU, SULT1C4, SUMF1, SUN2, SUSD1, SV2A, SYBU, SYDE1, SYNGR2, SYNGR3, SYNJ2, SYNM, SYT17, SYT2, SYT7, TAF10, TAF4B, TAGLN, TAPBP, TAS1R3, TAX1BP1, TBC1D16, TBC1D4, TBCA, TBK1, TBXAS1, TCF25, TCF3, TCFL5, TCIM, TCTN1, TCTN2, TEF, TERF1, TESMIN, TFAM, TFE3, TGFB1I1, TGFBR1, TGFBR2, TGFBR3, TGM2, TH, THAP8, THNSL2, TIAM1, TICAM1, TIE1, TIMM10B, TIMM23, TIMP3, TIPE1, TKT, TLL2, TLN1, TLX1, TMCC2, TMED1, TMED4, TMED8, TMEM116, TMEM123, TMEM132D, TMEM145, TMEM163, TMEM169, TMEM176A, TMEM176B, TMEM185B, TMEM192, TMEM200B, TMEM203, TMEM219, TMEM250, TMEM271, TMEM38B, TMEM45A, TMEM86A, TMEM94, TMEM9B, TMOD2, TMOD3, TMPO, TMSB15A, TMTC4, TNFRSF10B, TNFRSF21, TNIP1, TNNI1, TNPO1, TNS1, TOM1L1, TOMM20, TOP2A, TOPBP1, TP53INP1, TP73, TPGS2, TPM3, TPMT, TPP1, TPRG1L, TPST1, TPX2, TRABD2B, TRAF3, TRAF5, TRARG1, TRIAP1, TRIM25, TRIM37, TRIM56, TRIM59, TRIM67, TRIM68, TRIM9, TRIP6, TRMT10A, TSGA10IP, TSPAN31, TSPAN4, TSPO, TSPYL2, TTC7B, TTI1, TTLL11, TTLL5, TTYH2, TUBA1A, TUBA1B, TUBB3, TUG1, TVP23A, TWSG1, TXNDC16, TXNDC5, TXNIP, TXNRD3, TYMS, TYSND1, UBA1, UBA5, UBAC2, UBASH3B, UBE2D4, UBE2QL1, UBE2R2, UBE2T, UBE2W, UBE3A, UBL7, UFC1, ULBP3, ULK2, UNC45A, UQCC6, UQCRFS1, UROS, USH2A, USP18, USP2, UVSSA, UXT, VAC14, VASH2, VASN, VAT1, VAT1L, VAV3, VEPH1, VHL, VMA21, VMAC, VOPP1, VPS25, VPS35L, VRK2, VSTM2A, VSTM2L, VTA1, WARS2, WASF2, WDR1, WDR17, WDR49, WDR7, WEE1, WFIKKN1, WFIKKN2, WFS1, WNT3, WNT5A, WNT9A, WRNIP1, WSB2, XKR8, XRCC6, XYLB, YARS1, YIPF1, YPEL1, YPEL4, YWHAB, ZBTB16, ZBTB3, ZBTB4, ZBTB5, ZBTB7C, ZC3H12B, ZCCHC17, ZCRB1, ZDHHC1, ZDHHC20, ZDHHC23, ZDHHC24, ZDHHC7, ZFHX2, ZFP90, ZFYVE9, ZHX1, ZHX3, ZKSCAN7, ZMAT3, ZMAT4, ZMYM3, ZMYND10, ZNF135, ZNF236, ZNF32, ZNF33B, ZNF365, ZNF391, ZNF415, ZNF512, ZNF518B, ZNF532, ZNF544, ZNF593, ZNF658, ZNF697, ZNF768, ZNF783, ZNF792, ZSCAN31, ZSWIM4, ZWILCH
